Paper: PMC3508064
Gene lists read by software from the paper's tables and supplementary files (Rummagene). Names were converted to human gene symbols, whatever the organism studied; row order is not kept.

Column: v1.xml-Table_1-Target
Genes (5): CD33, CD52, EGFR, ERBB2, VEGFA
